Source: Rummagene, which extracts columns of genes from supplementary tables. Genes are given as human symbols even where the study used another organism, and not in the table's order.

Genes (1503): A2M, AACS, AASDH, ABAT, ABCA1, ABCB1, ABCD1, ABCE1, ABHD12, ABHD2, ABL1, ABRAXAS1, ACACA, ACACB, ACADVL, ACOT7, ACP4, ACSL3, ACSM1, ACTB, ACVRL1, ADAM17, ADCY1, ADCY5, ADCY6, ADCYAP1, ADD1, ADIPOR1, ADM, ADNP, ADORA1, ADORA2A, ADORA2B, ADRA1B, ADRA2A, ADRB1, AFAP1L2, AFG3L2, AFP, AGER, AGO3, AGO4, AGPAT2, AGTPBP1, AGTR2, AHCTF1, AHCYL1, AIDA, AIF1, AIFM1, AKT2, ALAD, ALDH1A3, ALDH3A1, ALG10, ALKBH5, ALOX15, ALOX5AP, AMELX, AMHR2, AMN, ANG, ANGPT1, ANGPTL3, ANK2, ANKRD1, ANKRD11, ANKRD53, ANP32B, ANXA5, ANXA8L1, AP2A2, AP3S1, APBA1, APBA2, APBB1, APCS, APOA1, APOBEC3A, APOBEC3G, APOE, APOH, AQP1, AQP5, ARF1, ARFGEF1, ARHGAP42, ARHGAP6, ARHGDIB, ARHGEF26, ARID3B, ARIH1, ARIH2, ARPC1A, ARRB2, ARV1, ASB1, ASCL1, ASIC1, ASRGL1, ASS1, ATAD1, ATF4, ATF7IP, ATG5, ATM, ATOH8, ATP13A2, ATP1A2, ATP1B1, ATP1B3, ATP4B, ATP5MC2, ATP6V1A, ATP6V1G2, ATRN, ATRX, AUNIP, AURKB, AURKC, AUTS2, AVIL, AVP, AVPR1A, AXL, AZIN2, B2M, BACE1, BAK1, BAMBI, BARD1, BARHL2, BBS4, BCL2A1, BDKRB2, BECN1, BECN2, BLMH, BLOC1S5, BLOC1S6, BMAL1, BMF, BMP2, BMP5, BMP6, BMPR2, BNIP1, BOK, BPNT2, BRAF, BRD8, BRPF3, BTN2A2, C5AR2, C9orf72, CACNA1D, CACNA1F, CACNA2D1, CACNG5, CACNG8, CACTIN, CALR, CALR3, CAMK1, CAMK2D, CAPZA2, CARTPT, CASP8, CASR, CATSPER1, CAV1, CAV3, CBR3, CCDC91, CCK, CCL14, CCL17, CCL21, CCL3, CCL3L3, CCN2, CCND1, CCNI, CCR1, CCR7, CD1B, CD1C, CD3E, CD3G, CD40, CD44, CD80, CD81, CD84, CDC25C, CDCA2, CDK1, CDK5R1, CDKL5, CDKN2D, CDKN3, CDON, CEBPA, CEBPD, CELF1, CENPV, CENPW, CEP135, CEP192, CEP250, CETP, CFDP1, CFHR4, CFL1, CHAMP1, CHCHD4, CHD7, CHEK2, CHGA, CHI3L1, CHL1, CHMP5, CHMP7, CHP1, CHPF2, CHRM1, CHRNA7, CIB1, CIDEA, CIMAP1A, CIMAP3, CIROZ, CKS1B, CLASP1, CLCF1, CLCN2, CLCN5, CLDN16, CLDN17, CLDN18, CLIC2, CLIC5, CLIP1, CLMN, CLN3, CLN6, CLRN1, CLSTN1, CMA1, CMKLR1, CNMD, CNOT1, CNOT6, CNOT7, CNP, CNR1, CNTF, CNTN2, COBL, COL16A1, COL1A2, COL21A1, COL3A1, COL4A6, COMP, COPA, COPB1, COQ6, COX10, COX15, CPTP, CRABP2, CREB1, CRHBP, CRHR1, CRK, CRKL, CRMP1, CRY1, CRYBA4, CRYM, CSF1R, CSF3, CSNK1D, CSNK1E, CSNK2A2, CSRP1, CST6, CTH, CTHRC1, CTNNA2, CTNNB1, CTSB, CTSC, CTSZ, CUL3, CUL7, CX3CL1, CXCL12, CYBA, CYBB, CYFIP1, CYP19A1, CYP21A2, CYP27B1, CYP2A6, CYP2E1, CYP4F12, CYREN, DAB2, DAB2IP, DACT1, DAD1, DAG1, DAPK1, DAPK2, DAPK3, DBH, DBT, DCAF13, DCN, DCT, DDIT3, DDOST, DDX20, DDX3X, DEFB118, DEGS2, DENND1B, DERL2, DGKI, DGKQ, DGUOK, DIMT1, DKK1, DLC1, DLD, DLG4, DLL1, DLL4, DMBX1, DMGDH, DMRT2, DNAH12, DNAI2, DNAJB11, DNAJC2, DNER, DNM1, DNMT3B, DOCK8, DOK7, DPM3, DPP4, DRAXIN, DRC1, DRD1, DRD2, DRD5, DSG2, DUSP18, DUSP3, DUSP9, DYNLL1, DYNLL2, DYRK2, DYSF, EAPP, ECD, ECH1, EDNRA, EDNRB, EEF2K, EFCAB7, EFNB2, EFR3B, EGF, EGR1, EGR2, EHD3, EID2B, EIF2S1, EIF2S3, EIF3M, EIF4EBP1, EIF4H, ELANE, ELL3, ELOC, ELOVL4, EMILIN1, EMP2, ENDOG, ENO1, ENSA, EP300, EPAS1, EPGN, EPHA2, EPHA3, EPHA7, EPHB2, EPHB3, EPHB4, EPHB6, EPO, EPRS1, EPS8, ERBB4, ERBIN, ERCC4, EREG, ERRFI1, ESR1, ETFA, ETFB, ETS1, ETV1, ETV2, EVI5, EXOC3L1, EXOSC3, EXOSC6, EXTL1, EXTL2, F10, F2, F2RL3, FA2H, FADD, FAM161A, FAM89B, FAM91A1, FANCA, FANCD2, FANCI, FAP, FASN, FBLN1, FBP1, FBXL7, FBXO5, FBXW11, FBXW7, FCER1G, FCGR2B, FDX1, FER, FES, FETUB, FEZF2, FFAR4, FGF13, FGF14, FGF2, FGF20, FGF23, FGF4, FGF8, FGFR3, FIS1, FKBP1A, FKBP1B, FKBP4, FLNA, FLOT2, FLRT1, FLT4, FOXC1, FOXD1, FOXF1, FOXO1, FOXP1, FPGS, FRS2, FRZB, FUCA1, FUS, FXN, FZD7, FZD8, FZD9, G6PC1, G6PD, GAA, GABARAP, GABARAPL2, GABRR3, GALNS, GATA2, GATA3, GATA5, GATA6, GBA1, GBF1, GBP1, GCLC, GCLM, GCNT2, GCSAML, GDF3, GDNF, GFI1, GGT5, GGT6, GHRH, GHSR, GJA5, GJA8, GJB2, GLI3, GLIPR1, GLIPR2, GLO1, GLRA1, GLRB, GLS, GNAQ, GNB3, GNB5, GNG4, GNL3L, GNMT, GOPC, GOT1, GOT2, GPAT4, GPATCH2, GPER1, GPLD1, GPNMB, GPR17, GPR21, GPSM1, GPSM2, GPX1, GREM1, GRHL2, GRIA1, GRIN1, GRIN2B, GRIPAP1, GRN, GRSF1, GSK3A, GSK3B, GSN, GSTM1, GSTO1, GSTP1, GTF2E2, GTF2H3, GUCY1A1, H1-1, H2BC11, H3-3B, H4C11, H4C4, HACD2, HAMP, HAP1, HAVCR2, HBD, HCK, HDAC1, HDAC10, HDAC2, HECW2, HEPH, HES5, HES7, HEXIM1, HFE, HHEX, HHLA2, HIF1A, HILPDA, HIPK1, HIPK2, HK2, HLA-B, HLA-DMB, HLA-DPB1, HLA-DRB1, HLA-E, HLA-F, HLA-G, HMG20B, HMGB1, HMGCLL1, HMOX1, HNF4A, HNF4G, HNRNPA2B1, HNRNPU, HNRNPUL1, HOXA5, HOXA9, HOXB13, HOXB2, HOXB3, HPN, HRC, HRG, HS3ST3B1, HSD3B1, HSF1, HSP90AA1, HSP90AB1, HSP90B1, HSPA1A, HSPA1B, HSPA2, HSPA5, HSPA8, HTR1D, HTR2A, HTR2B, HTRA2, HYAL1, ICA1, ID3, IDH1, IFI30, IFNA21, IFNA7, IFNG, IFNK, IFT54, IGF1, IGFBP5, IGLL1, IHH, IL11, IL12A, IL12B, IL12RB1, IL13, IL13RA2, IL17RC, IL17RE, IL18RAP, IL1B, IL1R1, IL1RAPL1, IL2, IL20RB, IL23A, IL23R, IL24, IL27, IL27RA, IL36RN, IL4, IL6, IL7R, ING2, INHBA, INO80, INPP5B, INPP5D, INS, INSIG1, INSIG2, INSR, INTS13, IP6K1, IPO7, IPPK, IREB2, IRGM, IRS2, ISL1, ISM1, ITGAV, ITGB1BP1, ITGB2, ITGB3, ITGB3BP, ITIH3, ITPR1, IYD, JAK2, JAK3, JMJD8, JPH3, JUN, JUP, KALRN, KANK1, KARS1, KCNA1, KCNB1, KCNC4, KCNE1, KCNE5, KCNIP2, KCNJ8, KCNK4, KCNMA1, KCNN2, KDM4C, KDM5D, KDR, KEL, KHDRBS1, KIF26B, KIF3C, KIFAP3, KIRREL1, KIT, KLF4, KLHL12, KLRK1, KMT2A, KMT2B, KRT35, KRTAP20-1, KYAT1, L1CAM, L3MBTL3, LAG3, LAMTOR3, LAMTOR4, LAMTOR5, LCLAT1, LCMT1, LDB3, LDHA, LDLR, LEP, LGALS1, LGALS9, LGI1, LGR4, LHCGR, LIAS, LIF, LILRA2, LILRB1, LIMK1, LMF1, LMOD3, LONP2, LOX, LPAR1, LPIN1, LPL, LRAT, LRIG1, LRIG3, LRIT3, LRP1, LRP2, LRP4, LRRC32, LRRK2, LRSAM1, LTC4S, LTF, LYN, LZTS1, LZTS2, MACF1, MACROH2A1, MAFB, MAGOH, MALT1, MAN1B1, MAN2A1, MAP3K10, MAPK1, MAPK14, MAPK6, MAPK7, MAPK8, MAPK9, MARK1, MAVS, MBD3, MBNL1, MBTPS2, MCF2L, MCFD2, MCM2, MDK, MDM2, MEFV, MEIS1, MEN1, MESD, MET, MFF, MGAT5, MGMT, MIB1, MID1IP1, MIEF2, MIF, MKKS, MMP14, MMP19, MMP24, MMP9, MMUT, MOGAT3, MORF4L1, MOS, MOSPD2, MPHOSPH8, MPIG6B, MRPL15, MRPL48, MRPS21, MRPS6, MSH6, MSN, MSX1, MSX2, MT1G, MTERF4, MTF2, MTHFD2, MTMR8, MTOR, MTTP, MUC1, MUC20, MUCL1, MUL1, MVB12A, MX2, MYBPC2, MYD88, MYH7, MYL1, MYLK3, MYO19, MYO1E, MYOCD, MYOD1, NANOG, NANOS1, NAP1L4, NAPEPLD, NASP, NAT10, NCAN, NCBP1, NCF1, NCK1, NCKAP1, NCKAP1L, NCMAP, NCOA1, NCOA6, NCSTN, NDFIP1, NDST2, NDST3, NDUFA8, NDUFAF2, NDUFB5, NDUFS3, NEBL, NETO1, NEURL1, NEUROD1, NEUROD2, NFAM1, NFATC2, NFE2L1, NFE2L2, NFKBIZ, NGF, NID1, NKX2-5, NKX2-6, NKX6-1, NLGN2, NLGN3, NLN, NMT1, NNAT, NOC2L, NOCT, NOD2, NODAL, NOG, NOL9, NOS1, NOS1AP, NOTCH1, NOTCH2, NOX4, NPC2, NPM1, NPNT, NPR1, NPR3, NPSR1, NPTN, NQO1, NR1H4, NR2F2, NR3C1, NR5A1, NRG1, NRP1, NSG1, NSUN2, NTRK1, NTRK2, NTSR1, NUDCD3, NUMBL, NUP153, NUP205, NUP214, NUP42, NUP43, NUP62, NUP85, NUP88, NUP98, NUS1, ODAD3, ONECUT1, OPLAH, OPN1LW, OPRD1, OPRL1, OR2T10, OR2Y1, OR4L1, OR6B1, ORAI1, ORC1, ORC3, ORM1, ORMDL2, OS9, OSBPL8, OTOL1, OXSR1, OXT, OXTR, P2RX2, P2RX4, P2RX7, P2RY12, P2RY6, PABIR1, PABPN1, PACRG, PACS2, PADI2, PAFAH1B1, PAK1, PAPSS2, PARD6A, PARK7, PARP1, PARP14, PARPBP, PARVA, PARVG, PAWR, PAX8, PAXIP1, PCDH8, PCNA, PCSK9, PDAP1, PDCD2, PDE4D, PDE5A, PDE8A, PDGFB, PDK2, PEBP1, PER2, PFN2, PGAM2, PGAP2, PGK1, PGM2, PGM2L1, PHF1, PHF8, PHOX2B, PI4K2A, PIAS4, PIBF1, PID1, PIF1, PIGB, PIGR, PIGX, PIK3C2G, PIK3CA, PIK3CB, PIK3CG, PIM1, PINK1, PIP4K2A, PIP5KL1, PKD2, PKIG, PKN1, PKN2, PLA2G12A, PLA2G1B, PLA2G4A, PLA2G5, PLAGL1, PLAUR, PLCB1, PLCB3, PLCL2, PLEK, PLEKHA1, PLEKHH2, PLK1, PLK2, PLK5, PLSCR3, PML, PNKP, POLB, POLD3, POLI, POLR2C, POLR2D, PON1, POP1, POSTN, POU1F1, POU3F2, POU4F2, PPARA, PPARD, PPARG, PPARGC1A, PPBP, PPM1E, PPP1CC, PPP1R13B, PPP1R16B, PPP1R3E, PPP1R9A, PPP2R1A, PPP2R5D, PRCP, PRDM5, PRDX1, PRICKLE1, PRKAA1, PRKAB1, PRKACA, PRKCB, PRKCD, PRKCG, PRKCZ, PRMT1, PSEN1, PSMA5, PSMA6, PSMA7, PSMB6, PSMD1, PSMD11, PSMD12, PSMD13, PSMD5, PSMD8, PSME1, PSME3IP1, PSME4, PSRC1, PTAFR, PTCH1, PTEN, PTGDS, PTGS1, PTGS2, PTK2, PTK2B, PTPN11, PTPN23, PTPN3, PTPRF, PTPRS, PTPRT, PUS10, PUS7, PVR, PYHIN1, RAB14, RAB1B, RAB31, RAB3D, RAB6C, RAB7B, RABL2B, RACK1, RAD51C, RAG1, RALGAPA2, RAN, RANBP2, RANBP3L, RAP2A, RAPGEF3, RAPSN, RARRES2, RASSF10, RBCK1, RBM4, RBM4B, RBMS3, RBP4, REC8, REG3G, RELN, REM2, REN, RER1, RETN, RGS2, RGS8, RHEX, RHOA, RHOQ, RIF1, RILP, RINT1, RIOK1, RIPK1, RIPK3, RND1, RNF111, RNF157, RNF19B, RNF31, RNF8, RNLS, RNPS1, ROBO1, ROCK1, ROCK2, ROR2, RORC, RPA1, RPL13A, RPL19, RPL32, RPL35A, RPL38, RPL7L1, RPS27L, RPS5, RPS6KA6, RPUSD3, RRP8, RSAD2, RSPO2, RTP1, RUNX2, RXFP3, S100A10, S100A8, S1PR1, SALL1, SALL3, SAMD9L, SAP18, SAR1A, SASH1, SAV1, SAXO1, SC5D, SCAP, SCARA3, SCARB1, SCFD1, SCIN, SCN10A, SCN11A, SCX, SCYL2, SDHB, SDR16C5, SELENOK, SELP, SEMA3E, SEMA4B, SEMA4C, SEMA4F, SEMA5A, SEMA6A, SEMG2, SERP1, SERPINB13, SESTD1, SFRP1, SFRP2, SFTPD, SH3PXD2B, SH3RF1, SH3TC2, SHISA8, SHLD3, SIGLEC16, SIK1, SIRT1, SIX1, SIX2, SIX3, SIX4, SKI, SLA2, SLAMF8, SLC16A10, SLC19A1, SLC1A3, SLC1A6, SLC25A23, SLC25A25, SLC25A28, SLC25A29, SLC25A3, SLC25A5, SLC25A6, SLC2A1, SLC35B4, SLC38A2, SLC38A9, SLC39A3, SLC39A4, SLC46A1, SLC6A5, SLC6A8, SLC7A11, SLC8A3, SLC9C2, SLF2, SLIT2, SLITRK6, SLX1A, SMAD3, SMAD4, SMAD7, SMAP1, SMCR8, SMO, SMURF1, SNAI1, SNAI2, SNAP47, SNAPIN, SNRNP27, SNRPD2, SNX18, SNX5, SOAT2, SOD1, SOX17, SOX18, SOX4, SOX8, SOX9, SP1, SP3, SPACA3, SPAG5, SPART, SPHK1, SPIDR, SPINT2, SPO11, SPRY2, SPTAN1, SPTBN5, SPTSSB, SRARP, SRC, SRF, SRI, SRPX2, SSC4D, STAC3, STAR, STAT3, STAT5B, STC1, STIM2, STK25, STK26, STK32A, STRAP, STX19, STXBP5L, SUCNR1, SUMF1, SUPT16H, SWI5, SYCE3, SYCP3, SYK, SYN1, SYNE2, SYNJ1, SYNPO, SYT10, SYT11, SYT13, SYT2, SYT5, SYT7, SYT9, SZT2, TAC1, TACSTD2, TAP1, TARBP1, TARDBP, TARM1, TAS1R3, TBX1, TBX2, TBX21, TBX3, TBXT, TCAP, TCL1A, TCTA, TDRD9, TECRL, TENM3, TENT4B, TERF2, TERF2IP, TESPA1, TET2, TEX264, TGFB1, TGFB3, TGFBR1, TGFBR2, TGFBR3, THADA, THBS1, TIAM1, TIFAB, TIMM13, TIMMDC1, TIMP3, TK1, TLN1, TLR2, TLR3, TLR4, TLR6, TLR9, TLX2, TMED1, TMED2, TMEM102, TMEM132D, TMT1B, TNF, TNFRSF17, TNFRSF1A, TNFRSF1B, TNFRSF21, TNNI3, TNNT2, TNR, TNRC6A, TOGARAM1, TOP3A, TP53, TP53BP2, TP63, TPM1, TPST2, TRIM14, TRIM16, TRIM38, TRIM6, TRIM62, TRIP11, TRMT6, TRPC1, TRPM1, TSEN2, TSHB, TSPO, TTBK1, TTBK2, TTC21B, TTL, TTYH1, TUBA4A, TUBG2, TUSC2, TUT1, TWF2, TWIST1, TXN, TXNIP, TXNRD1, TYROBP, UBB, UBC, UBE2G2, UBE2K, UBE2S, UBL4B, UBQLN1, UBQLN2, UBR1, UBR2, UBR5, UCHL1, UCK2, UGT1A1, UGT1A8, UNC13D, UNC5B, UROD, USE1, USP17L2, USP22, USP50, USP51, VAMP7, VAT1, VAX1, VDAC1, VDR, VEGFA, VEGFC, VIPR2, VPS11, VPS18, VPS33B, VPS35, VPS36, VSIG4, VSTM2L, VTI1A, VTN, VWC2, WBP2, WDPCP, WDR18, WDR35, WDR5, WDR70, WFDC13, WFDC6, WFIKKN2, WHAMM, WNK1, WNT1, WNT11, WNT3A, WNT4, WNT5A, WNT5B, WNT7A, WRN, WWP2, XCL1, XCL2, XCR1, XPA, XRCC1, XRN1, XRN2, YME1L1, YTHDF2, ZBTB1, ZBTB18, ZBTB38, ZC3H12A, ZC3H3, ZEB2, ZFPM1, ZFYVE27, ZHX2, ZNF277, ZNF366, ZNF385A, ZNF449, ZNF451, ZNF580, ZNF639, ZNF675, ZNF706, ZNF830
Column: bt-30-1-98-supple2.xlsx-GO_BP-Unnamed_65

Genes (1483): AAAS, ABCG1, ABCG5, ABL1, ABR, ABRAXAS2, ACAD10, ACE, ACE2, ACOT2, ACOT7, ACP5, ACSL3, ACSM2A, ACTG1, ACVR1C, ACVRL1, ADAM17, ADARB1, ADCY2, ADCY8, ADCYAP1, ADD2, ADGRB1, ADGRG5, ADGRV1, ADIRF, ADM, ADNP2, ADORA2A, ADORA2B, ADRA1A, ADRA1B, ADRA2A, ADRA2B, ADRB2, AFG3L2, AGAP3, AGL, AGO4, AGT, AGTR2, AGXT, AHCYL1, AHI1, AKAP6, AKR1C4, AKT1, ALDH8A1, ALG2, AMER2, ANG, ANGPT1, ANKRD1, ANKRD13C, ANKRD50, ANKZF1, ANXA1, ANXA2, ANXA3, AOC2, AP1AR, AP2B1, AP4B1, APBA1, APBA2, APEX1, APOA4, APOA5, APOBEC1, APOBEC3F, APOE, APPL1, AQP1, AR, ARAF, ARAP1, ARB2A, ARC, ARF6, ARFGEF1, ARG1, ARG2, ARHGAP33, ARHGAP44, ARHGEF15, ARHGEF19, ARHGEF6, ARID5A, ARIH2, ARL13B, ARL2BP, ARL6IP1, ARL6IP5, ARV1, ASAH2B, ASIC1, ASPH, ASS1, ASZ1, ATCAY, ATF3, ATG14, ATG3, ATP13A2, ATP2A2, ATP2B4, ATP5MC3, ATP6AP1, ATP6V0A1, ATP6V1G3, ATP7A, AUNIP, AVP, AVPR1A, AVPR1B, AXIN2, B2M, B9D1, BABAM2, BAIAP2L1, BAK1, BAX, BBS10, BBS2, BBS4, BBS9, BCDIN3D, BCL10, BCL2, BCL2L1, BCOR, BECN1, BEST4, BEX4, BHLHA15, BICD1, BID, BIN3, BLM, BMP10, BMP2, BMP4, BMP5, BMP7, BMPR1A, BMS1, BOK, BORCS5, BPIFA1, BRD8, BRIP1, BRMS1L, BTD, BTLA, C1QA, C1QTNF2, C5AR1, CACNA1C, CACNA2D1, CACNB1, CACNG4, CACNG5, CACNG7, CACYBP, CALM2, CAMK1D, CAMK2G, CAMKMT, CAPN1, CAPRIN1, CAPZB, CARD18, CARMIL2, CARTPT, CASP1, CASP2, CASP3, CATSPER2, CAV3, CBFB, CCDC24, CCDC63, CCL15, CCL18, CCL19, CCL22, CCL3, CCNB1, CCP110, CCR5, CCR6, CCR7, CCT8, CD1C, CD1D, CD28, CD36, CD40, CD40LG, CD86, CDC42EP4, CDC73, CDCA5, CDK5R1, CDKN1A, CDKN2A, CDKN3, CEBPA, CEBPB, CEBPG, CELA1, CELF1, CEP131, CETP, CFAP53, CFTR, CHADL, CHAT, CHERP, CHGA, CHL1, CHMP4C, CHN1, CHODL, CHRM2, CHRM4, CHRNA2, CHRNA7, CHRNB2, CHRNB4, CHST13, CHUK, CIB1, CIRBP, CITED1, CKS2, CLASP1, CLASP2, CLCA1, CLCF1, CLCN6, CLDN3, CLIC1, CLIC5, CLIP3, CLK2, CLTC, CNGB1, CNIH2, CNMD, CNOT12, CNOT7, CNR1, CNR2, CNTF, CNTFR, CNTN1, CNTNAP1, CNTROB, COBL, COL3A1, COL4A1, COMMD1, COPB1, COQ4, CORO1A, COX11, CP, CPE, CPEB3, CPS1, CPSF1, CRABP2, CRADD, CREB1, CREB3, CRH, CRHR1, CRK, CRKL, CRTC1, CRTC3, CRY1, CRYBB2, CRYZL2P-SEC16B, CS, CSF1, CSF1R, CSF2, CSF3, CSGALNACT2, CSK, CSNK1E, CST11, CST3, CSTA, CTC1, CTNNA1, CTNNB1, CTR9, CTSB, CTSC, CTSK, CTTN, CUX1, CXCL17, CXCL6, CXCL8, CXCR3, CXCR6, CYC1, CYFIP1, CYP24A1, CYP2A7, CYP4A11, DAB2, DAB2IP, DAPK1, DAPK3, DCBLD2, DCC, DCHS1, DCTN3, DDAH2, DDB1, DDIT4, DDX11, DDX3X, DEK, DENND2A, DGAT2, DGAT2L6, DGKQ, DHODH, DHRS3, DHX36, DHX9, DKC1, DKKL1, DLC1, DLL1, DLL4, DLST, DMD, DMPK, DMTN, DNAJB2, DNM1, DNM2, DNMBP, DOCK2, DOCK4, DPH3, DPYSL3, DPYSL4, DRAXIN, DRD1, DRD2, DRD4, DSG3, DUOX1, DUOX2, DUSP14, DVL1, DVL2, EAF2, ECE1, ECHS1, ECI1, ECM2, EDN1, EDNRB, EEF2K, EEF2KMT, EFNA5, EFNB3, EGFR, EGR2, EIF2S1, EIF6, ELANE, ELOB, EMB, ENDOG, ENO1, ENPEP, ENPP1, EP300, EPC2, EPHA3, EPHA8, EPHB2, EPO, EPS8, ERBB2, ERBB4, ERCC1, ERCC2, ERCC5, ERI2, ERN2, ESPL1, ESR1, ETFB, ETFBKMT, ETFDH, ETV5, EXO1, EXOC4, EXOC7, EXOSC10, EXOSC2, EXT1, EXTL2, EXTL3, EYA4, F13B, F2, F2R, FABP5, FAM107A, FAM20C, FANCD2, FBLL1, FBN1, FBXO32, FBXO4, FBXW7, FCER1G, FCGR2B, FCN2, FDX1, FECH, FEN1, FERMT1, FGF10, FGF18, FGF2, FGF9, FGFR1, FGFR2, FGFRL1, FGG, FHIP1B, FHL1, FICD, FIP1L1, FIS1, FKBP1B, FKBP6, FLNA, FLRT3, FLT3LG, FLT4, FLVCR1, FMO1, FMR1, FN1, FOXA1, FOXA2, FOXB1, FOXC1, FOXG1, FOXJ1, FOXN4, FOXO3, FOXP1, FREM2, FRMD7, FUNDC2, FUS, FUZ, FXYD1, FYCO1, FYN, FZD10, FZD2, FZD3, FZD4, FZD9, G6PD, GAA, GABARAPL2, GABRB1, GAL, GAL3ST1, GALNT15, GALT, GAPDH, GATA3, GATA4, GBP1, GBX2, GCLC, GCNT2, GDF2, GDF9, GFRAL, GGTLC2, GHRHR, GHRL, GHSR, GINS1, GIPC1, GJA5, GLI1, GLI2, GLIS2, GLMN, GLRA2, GLUD1, GLUL, GMFB, GNA13, GNAI2, GNAS, GNB1, GNG2, GNPAT, GNRH1, GOLGA2, GOLPH3, GOPC, GOT1, GOT2, GPD1L, GPD2, GPI, GPLD1, GPM6B, GPR27, GREM1, GRID2, GRIN2A, GRIP1, GRM5, GSG1L, GSK3A, GSK3B, GSTM2, GSTM3, GSTO1, GSTP1, GSTZ1, GTF2B, GTF2F1, GTF2H4, GUCY1B1, GUCY2D, H1-1, H2AB2, H2BC18, H4C3, H4C6, HADH, HAND2, HAP1, HAS2, HBB, HBE1, HDAC7, HDAC9, HDHD5, HEMK1, HES1, HES5, HEXB, HFE, HGF, HINT2, HIP1, HIP1R, HIPK1, HLA-C, HLA-DOA, HLA-DPA1, HLA-DRB3, HLA-E, HLA-F, HLA-G, HLCS, HMG20A, HMGA1, HMGB2, HMGCL, HMGCR, HMGN2, HNF1A, HNRNPA0, HNRNPA1, HNRNPU, HOMER1, HOOK1, HOXA10, HOXA7, HOXB3, HOXC4, HPGD, HPRT1, HPX, HS3ST3A1, HS3ST6, HS6ST1, HSD3B2, HSP90AB1, HSPA1A, HSPA1B, HSPA2, HSPA5, HSPA8, HSPB1, HSPBP1, HSPD1, HSPH1, HTR2A, HTR2B, HTR3C, HTRA2, HYAL1, HYAL2, IBTK, ICAM1, ID1, ID2, ID4, IFIH1, IFNA8, IFNAR1, IFNG, IFNK, IFRD1, IFT122, IFT140, IFT27, IFT57, IGF1, IGF2R, IGFBP5, IHH, IL10, IL12B, IL12RB1, IL13, IL15, IL1A, IL1B, IL1RN, IL2, IL22RA2, IL27, IL3, IL36RN, IL4R, ING2, INPP5D, INPP5K, INS, INSR, INTS5, INTS9, IQGAP1, IQGAP3, IRAK3, IREB2, IRS2, ISL1, ITGA2, ITGA3, ITGAV, ITGB1, ITGB1BP1, ITGB3, ITIH4, ITPR1, ITPR2, IVD, JAML, JTB, JUN, JUP, KALRN, KANK1, KANK4, KANSL1, KAT6B, KCNC2, KCNE1, KCNE2, KCNIP1, KCNJ11, KCNK5, KCNN2, KCNQ1, KDM1A, KDM2B, KDM4E, KDM5B, KDR, KIF13A, KIF3B, KIF4A, KIF4B, KIF5A, KIFAP3, KIFC3, KIR2DL4, KLHL22, KLRK1, KMT2D, KMT2E, KRT14, KRT81, KRTAP20-2, LACRT, LAMA4, LAMP1, LARGE2, LAS1L, LBH, LCMT1, LCTL, LDLRAD3, LDLRAP1, LEP, LGALS1, LGALS9, LGR4, LHX1, LHX9, LIF, LILRB3, LIMA1, LIMK1, LMOD2, LPCAT4, LPO, LRGUK, LRIG3, LRP1, LRP10, LRRC61, LRRK2, LRRN2, LRRTM3, LRSAM1, LSM6, LTBP1, LTF, LY96, LYL1, LYN, MACROH2A1, MAD2L2, MAG, MAGOHB, MAIP1, MALT1, MAN2B1, MAP10, MAP1A, MAP1LC3B, MAP1S, MAP3K11, MAP3K21, MAP3K3, MAP3K5, MAP3K8, MAP4K1, MAP4K5, MAPK10, MAPK11, MAPK14, MAPK15, MAPK3, MAPK7, MAPK8, MAPK8IP2, MAPKAPK2, MAPRE1, MAPT, MAT2A, MATN2, MBD4, MBNL1, MBOAT4, MBP, MCC, MCUR1, MECR, MED15, MEF2A, MEF2C, MEN1, MESP2, METTL16, MFHAS1, MGAT5, MIA3, MID1, MKLN1, MKS1, MMP14, MMP9, MMS22L, MNAT1, MORC3, MORF4L2, MPP7, MRE11, MRPL10, MRPL22, MRPL23, MRPS23, MRPS5, MRTFB, MSH2, MSH4, MSMO1, MSN, MST1, MSTN, MSTO1, MSX2, MT-CYB, MT1H, MT3, MTM1, MTOR, MTPN, MTRF1L, MYB, MYBPC3, MYC, MYH10, MYH6, MYL12A, MYL2, MYO15A, MYO16, MYO18A, MYO1D, MYO5A, MYOG, MYOM1, NAF1, NANOS2, NAPA, NAPEPLD, NASP, NBL1, NCK2, NCKAP1L, NCR1, NCS1, NDC1, NDEL1, NDUFA9, NDUFB11, NDUFB6, NDUFS7, NDUFV1, NECTIN2, NEDD4, NEFL, NEIL3, NEK10, NEK2, NES, NF1, NFE2L1, NGEF, NID1, NINJ1, NIPBL, NKD1, NKX2-1, NKX2-3, NLGN4Y, NLRP10, NLRP12, NLRP2, NLRP3, NMB, NME1, NMT2, NOB1, NOL11, NOS1, NOTCH1, NOX3, NPC1, NPHP3, NPM1, NPM2, NPPB, NPR3, NPRL3, NPY2R, NQO2, NR2E1, NR4A1, NRDE2, NRK, NRP1, NRXN3, NSD2, NSF, NSUN3, NTRK1, NTRK2, NTSR1, NUDT16, NUDT5, NUMA1, NUP210, NUP214, NUP50, NUP54, NUP62, NUP98, NUPR2, OCRL, ODAD1, OGDH, OGT, OLFM4, OPLAH, OPN5, OPRK1, OR11H6, OR2F2, OR2T4, OR2Y1, OR56A4, OR9A2, ORM2, ORMDL2, OSBP2, OSR1, OXA1L, OXT, OXTR, P2RX1, P2RX7, P2RY1, PACRG, PADI2, PAFAH1B1, PAH, PAK1, PALLD, PAPOLG, PAPSS1, PARD6A, PARK7, PARL, PARP1, PARP9, PARPBP, PARVA, PATL2, PAX6, PCCA, PCDH17, PCDH9, PCDHGA3, PCNA, PDAP1, PDCD10, PDE9A, PDGFA, PDGFB, PDHA1, PDILT, PDK3, PDPK1, PDSS1, PDXP, PDYN, PEA15, PEAR1, PENK, PER3, PERP, PGD, PGK2, PGLYRP4, PHACTR2, PHB2, PHLDA3, PI4KA, PICALM, PID1, PIDD1, PIGV, PIK3AP1, PIK3C2A, PIK3CA, PIK3CG, PIK3R1, PIN1, PINX1, PIP4P2, PKD2L1, PKHD1, PKIB, PLA2G1B, PLA2G2A, PLA2G2D, PLA2G4F, PLA2G5, PLA2G6, PLAA, PLCH1, PLCZ1, PLEKHM1, PLK1, PLK3, PLN, PLOD3, PLP1, PLSCR4, PLXND1, PMAIP1, PML, POGLUT1, POLA2, POLD3, POLE3, POLN, POLR2D, POLR2E, POLR2G, POLR3F, POPDC1, POSTN, POU1F1, POU3F2, POU4F1, PP2D1, PPARA, PPARD, PPAT, PPM1F, PPP1R12A, PPP1R15A, PPP1R1A, PPP1R1B, PPP1R8, PPP2CA, PPP2R1B, PPP2R5A, PPP3CA, PPP4C, PPTC7, PRDX3, PRKAA1, PRKAB2, PRKACA, PRKAG2, PRKCD, PRKCE, PRKCG, PRKCZ, PRKN, PRMT7, PRNP, PROX1, PRR5, PRRX1, PSAP, PSEN1, PSMA6, PSMA7, PSMB1, PSMB7, PSMD10, PSMD12, PSMD13, PSMD2, PSMD7, PSMD9, PSME1, PSME2, PSME4, PTCHD1, PTEN, PTGES3, PTGIS, PTGS2, PTK2, PTK2B, PTK6, PTPN1, PTPN22, PTPN6, PTPRG, PTPRS, PTPRT, PUM2, PYCARD, QPRT, RAB21, RAB23, RAB2B, RAB31, RAB3A, RAB3B, RAB40A, RAB7A, RAC1, RACK1, RAD21, RAD23A, RAD51B, RADX, RAF1, RASGEF1A, RBMX, RBMY1A1, RBP4, RBPJ, RBPMS, RC3H1, RC3H2, RCC1, RDH12, RDH5, REG3G, RELA, RELN, REM1, REM2, RESF1, RET, RETN, RETSAT, RFNG, RGN, RGS14, RGS2, RGS4, RHOA, RHOB, RICTOR, RIPK3, RNASE3, RNF149, RNF168, RNF19A, RNF207, RNF6, ROBO2, ROR2, RPA2, RPGRIP1L, RPL21, RPL34, RPL35, RPL38, RPL39, RPS27L, RPS6, RRAD, RRP8, RSPO1, RTF1, RTF2, RTKN2, RTN4RL1, RTRAF, RUNDC1, RUVBL2, S100A10, S100A14, S100A9, SAC3D1, SASH3, SATB1, SCAMP5, SCD, SCGB1A1, SCGB3A1, SCMH1, SCN1B, SCP2D1, SDC2, SDC3, SDC4, SDE2, SDF4, SDHC, SELENOS, SEMA3C, SEMA4C, SEMA4D, SEMA4G, SEMA5A, SEMA5B, SEMA6C, SERPINE1, SETDB2, SF1, SFN, SFRP2, SFRP4, SGCZ, SGPL1, SH2D1A, SH3RF2, SHANK3, SHH, SHMT1, SIDT2, SIN3A, SIRT4, SKIC2, SLC12A5, SLC17A7, SLC1A7, SLC24A1, SLC25A1, SLC26A5, SLC2A8, SLC30A8, SLC33A1, SLC35B2, SLC36A1, SLC36A2, SLC36A4, SLC38A2, SLC38A5, SLC45A3, SLC46A1, SLC4A10, SLC51B, SLC6A2, SLC6A9, SLC8A1, SLC9A1, SLC9A9, SLIT2, SLITRK2, SMAD3, SMAD4, SMAD7, SMARCC1, SMARCD1, SMC5, SMCHD1, SMG1, SMPD1, SMPD3, SNAI1, SNAI2, SNCA, SNF8, SNPH, SNRPE, SNW1, SOCS1, SOCS4, SOCS5, SOD1, SOS1, SOX11, SOX18, SOX30, SOX8, SOX9, SPATA18, SPINK5, SPINT1, SPP1, SPTB, SPTLC2, SPTLC3, SRC, SRF, SRI, SRSF8, STAC3, STAMBP, STARD7, STAT3, STC2, STIM1, STK11, STOX1, STPG1, STRC, STX1B, STXBP3, SUB1, SULF2, SUN1, SYCP1, SYK, SYNCRIP, SYNJ2, SYNPO, SYP, SYT1, SYT9, TAB1, TAB2, TACC2, TACSTD2, TADA3, TAF11, TAF4B, TAL1, TAOK1, TAP2, TARBP2, TBC1D14, TBC1D16, TBX1, TBX20, TBX5, TBX6, TBXAS1, TCAF2, TCF15, TEK, TEKT3, TERF1, TERT, TESC, TET2, TEX101, TEX19, TFG, TGFB2, TGFB3, TGFBR1, THY1, TIAM2, TIFAB, TIMM10, TIMM17A, TIMP1, TIPRL, TIRAP, TLR3, TLR4, TLX2, TMCC1, TMED4, TMEM115, TMEM59, TMEM79, TMF1, TMSB15B, TMTC3, TNF, TNFAIP3, TNFRSF19, TNFRSF21, TNFSF11, TNFSF13, TNNI3, TNNT2, TNNT3, TNR, TNRC6A, TOMM22, TOR1B, TOX3, TP53, TP53BP2, TP63, TP73, TPCN1, TPK1, TPR, TPST1, TRADD, TRAF2, TRAPPC1, TRAPPC9, TREM2, TREX1, TREX2, TRIM16, TRIM2, TRIM21, TRIM29, TRIM32, TRIM38, TRIM58, TRIM6, TRIM71, TRIM72, TRMT44, TRNT1, TRPC3, TRPM2, TRPV1, TRPV3, TSPO, TSPOAP1, TTC36, TUBG1, TWIST1, TXK, TXN2, TXNDC15, TXNIP, TXNRD3, TYROBP, TYSND1, U2AF2, UBA6, UBC, UBE2C, UBE2D1, UBE2D3, UBE2G2, UBQLN1, UBR5, UBXN1, UCN, UGP2, UGT1A3, UNC13C, UPF1, UPF2, UROS, USP14, USP15, USP24, USP37, USP7, UTP23, UTS2R, VAMP8, VAPB, VAV2, VCP, VDAC3, VEGFA, VEGFB, VPS13C, VPS18, VPS28, VPS35, VSIR, VTI1A, WDPCP, WDR6, WDR75, WFDC12, WFS1, WLS, WNK4, WNT1, WNT2, WNT3A, WNT4, WNT5A, WNT7A, WNT7B, WRAP53, WT1, WWTR1, XBP1, XCL1, XPC, XRCC4, XRCC5, YDJC, YTHDF2, YWHAE, ZBTB1, ZDHHC9, ZFAND2B, ZFP36L1, ZFPM1, ZHX2, ZNF268, ZP3
Column: bt-30-1-98-supple2.xlsx-GO_BP-Unnamed_66

Paper: PMC8724844 (part 36 of 138)
